Paper: PMC13592779
Source: Rummagene, which extracts columns of genes from supplementary tables. Genes are given as human symbols even where the study used another organism, and not in the table's order.

Column: v1.xml-Table_1-Sediment_point
Genes (8): SP1, SP2, SP3, SP4, SP5, SP6, SP7, SP8
